Paper: PMC6233205
Gene lists read by software from the paper's tables and supplementary files (Rummagene). Names were converted to human gene symbols, whatever the organism studied; row order is not kept.

Column: 41467_2018_7185_MOESM5_ESM.xlsx-a_Upregulated_sites-a_List_of_significantly_up-regulated_ubiquitin_sites_p_0_05_ratio_average_1_2_Ratios_were_normalized_to_protein_expression_level
Caption: were then subjected to nano-HPLC-MS/MS analysis for ubiquitinome quantification. In this experiment, we identified 15,**2**  Dataset 2
Genes (287): FAM111B UBB MKI67 OCRL HSD17B4 CUL5 TUFM RAC1 LASP1 CISD1 CD151 FLOT2 PML SDC4 CAVIN1 GNA13 MSI2 KIAA0319L CIB1 SLC30A1 KCNN4 PSMD7 YBX3 PCLAF MYO1B PTBP3 PSMC6 HSP90AA1 NPLOC4 CUL1 CARHSP1 ABCB6 CCDC50 SIK1 SRP14 NR3C1 GYS1 ERGIC2 UGP2 SLC6A9 SSBP1 CHMP1B PRDX6 TRIR ATP1B3 ABCG2 RLF BTN2A1 EGFR SLC20A1 TASOR PLSCR1 IKBKG ARF6 PSAP MTHFD1 AVEN TXNIP ANKRD54 MFAP3L RDX NUMA1 KITLG FLNB CMIP H1-5 HARS1 PSMC2 SLC12A2 MCM2 PAICS MCM5 DHRS3 PHGDH AKR1C3 SMC3 CAND1 DDB1 EXOC4 MYSM1 ATP2B4 ZNF451 GK5 SEC22B VAMP8 LIMCH1 RPL6 SLC35C1 SLC2A1 PPIA CHEK1 UBAP2L FASN EMB SLC4A7 XPO1 UBXN7 TPP2 TOP1 PRMT1 DMD FANCI CLTC TCEAL4 C5orf15 ZXDC TMOD3 NADSYN1 ATP7A HSP90B1 KCTD9 TCAF1 GNG5 RAD18 PI4K2A MCM6 PTP4A2 TPI1 H3-3B RBX1 ANO6 RPL10A H1-2 ANXA2 MYO1C PSMC3 LDAF1 CNN2 ABCC1 PARP10 XRCC5 MATR3 CDC42EP1 EZH2 EFHD2 NOP56 F11R AKAP13 UIMC1 PPP4C SMAD4 RRM1 LMBRD2 TBCB LAMTOR1 RFC1 RPL9 AARS1 GGCX CDK1 HDGF SLC5A3 CHMP4B DUT MAP7D1 FSCN1 APLP2 PGK1 ITGB4 MORF4L1 TRIM28 FLOT1 PSMC1 UBA1 FANCD2 TMED9 SNAP23 EIF4G1 RPL11 HIVEP1 CLIC4 PLCB4 SLC22A5 NXF3 UBE2M DAGLB PKM PPM1G MID1IP1 SLC35B2 ABCC2 TMEM209 PLEC HMGN2 UBE2L3 MCM7 PRDX1 SMARCE1 SRI ATP2C1 PTGES2 UTP6 GLYR1 TOP2A UBFD1 ERRFI1 PLEKHA1 SRP9 ALDOC AHNAK SLC12A4 KRT18 LTA4H RBM14 YWHAH KIF23 SCAMP3 CDC73 PSMB1 GART WRNIP1 UCK2 SLC7A11 TM9SF3 MAGEB2 UBE2D3 PALS1 RPL19 NUB1 ABCC4 ACTB MORF4L2 CPSF2 VANGL1 TPM4 PHIP IQGAP1 SLC6A6 RHOD ACSL4 SLC7A2 CSPG4 GEMIN6 TKT ASXL1 LRRC57 SLC3A2 CASK BET1 CEP55 COBLL1 CAV1 ENO1 EPRS1 MCM3 H1-4 TMEM165 TNPO1 SBDS BASP1 MYH9 RPIA ANKFY1 DNAJC8 RPL30 PPIL4 CDC42EP4 RPL7 AP1M1 PIP5K1C GNG11 CYFIP1 PSMD2 PKP2 DAZAP2 SLC9A6 BAZ1A EPHB4 MSN PSMC4 NUMB ITGB5 HM13 STEAP4 EDNRB CAVIN3 HLA-A ZNF207 PTBP1 PPP2R2A HAT1 RPL4 RPS15 TMPO SH3BP5L CDK2 MDFIC

Column: 41467_2018_7185_MOESM5_ESM.xlsx-b_Quantified_sites-b_List_of_quantified_ubiquitin_sites
Caption: were then subjected to nano-HPLC-MS/MS analysis for ubiquitinome quantification. In this experiment, we identified 15,**2**  Dataset 2
Genes (2242): PGK1 HERC2 COL17A1 KCNN4 TSR3 NUMA1 HSP90AB1 TBCB HDGF SF3A1 RAB9A IST1 NME3 PTBP3 PSMA2 SPRY2 MYH9 PI4KA NQO2 COMT BAG2 RBM14 UBE2T GTF2I EEA1 TRPC4AP GBE1 SLC35F2 TM9SF3 SNRPG RPS10 LGALS3 PNMA2 TAB1 ABCD2 POLR1B HEXIM1 ZWINT LRRC41 TSR2 HELLS CHTOP IGF2BP2 SLC6A9 IKBKG EXOSC7 PPP1CB SRSF2 DDT UCKL1 PDXK SMARCD2 UBXN4 CSPG4 HMGA1 EMC1 TXN RPL11 CFAP36 ADGRG6 KRAS GNL3 SLC35B2 TSPAN6 CLTA ATG3 SGPL1 STX3 SEC13 UBQLN1 RPL24 NIBAN2 HSPA8 UBQLN2 CNTLN NKAPL DIP2B RPS19 UGDH PPP3CA BST2 ERBIN STAG2 ACTL8 CSNK2B SLC1A4 GNAI3 RAD1 CASP4 NUP133 SPOP CYRIB MARCKS CETN2 TSN HK2 BRI3BP OSBPL3 RPL17 CSDE1 EXOC4 HTATIP2 RNF26 TPD52L1 SDC4 GCN1 BABAM1 WDR6 EPN2 PSMC5 SLC30A1 PML UBR5 LYN C11orf68 CLMP NUP205 FHL1 PMF1 VAMP2 ST13 PDS5A CTH UBC MINK1 HBS1L CFAP20 XRCC4 CAVIN1 MTX1 NDRG1 PRAME DNAJA2 SHMT2 TMPO POLD1 ABCF3 COPB1 DYNC1H1 NUP155 BTBD3 TCEA1 UBE2G1 TCEAL9 VTI1B TGFBR1 EDNRB DNAJC17 TAP2 FHL2 OLA1 PLCB4 ROCK2 SPINT2 AMD1 RPL3 CDC42BPB STMN2 THOC3 TMSB4X H2AC6 H4C1 WIPI2 NSFL1C SFPQ ELP2 MYO1C LY6K MYO6 GOLGB1 BAIAP2L1 GEMIN6 HEATR1 RPL27 TFG NSD2 UBE2N LRP8 PSMB7 CENPF USP6NL SLC29A1 MAGED2 CIAO1 TIMM8B ENO1 PSMC2 PSMA4 ADCY7 VAPB CTNND2 POLR3B ADAM9 DDX5 RAD23A SRSF9 NCOA7 ABCC3 PEX3 ARHGEF2 ATP13A1 SLC15A4 CCDC47 SLC26A2 AP2M1 ACTA1 SLC1A1 IMPDH1 FAM234A H2BC5 ARPC4 CACYBP YIPF1 EFNB1 ITGB1 RPL38 SCAMP3 SUMO3 TPMT RAC1 PLD1 SEC23IP DHCR24 PSMD11 PARP14 GPR108 TFRC CDC42EP4 SIN3A VBP1 ARL3 CT83 SRSF7 PPIH HMGB3 BTN2A1 MBLAC2 RNF213 COPS7B TECR RPL19 FUNDC2 UBFD1 KDM1A RBM12 AIMP1 IMPDH2 MGST3 PSMD12 PEX5 ASPM TMED9 RPL6 GNG12 CASP9 EPHX1 ITGA6 UBE2D3 ARF5 RHOV GLO1 MFAP3L PRPF38B EDC4 UBE2Z RARS1 SRI CHIC2 ALDOA WDR82 SYNCRIP TK1 CUL2 FARSA VPS4B PTOV1 PPIL4 ATP1B3 TMEM138 EMC4 GPN1 PKP4 CBX1 CBX6 IFI16 PCNA BTBD1 THTPA SPRY1 VDAC2 KDM3A AASDHPPT LRRC59 NOB1 BANF1 SAFB2 ELAVL1 BCL10 STXBP3 ANXA2 DNPEP LIG3 VPS39 RPS5 PMM1 FANCI ZKSCAN1 AARS1 H3-3B ESAM DCTN4 DUT PSMG1 RPL35A NOMO1 PRKAR1A SH3BP5L SETDB1 PPM1G DDI2 LTA4H RPS18 RAB8A HSPA5 CSNK1A1 LAMB3 RPL13 KPNA1 ANP32A TFAP4 UBR2 VPS35 UBQLN4 CLN3 SEC23A TMEM106C KRT18 BRD7 DUS3L CDYL GFPT1 SPG21 CD151 FAABTP SCCPDH WDR5 PCNP RPS12 RPS26 MYO1B KCMF1 SNRPE STAMBP CAAP1 PFDN5 RNF114 SGSM3 SAR1A VASN YBX3 CBX3 SLFN5 UBXN6 CLTC NCBP1 EZR RPS7 DCUN1D5 SLC2A1 COPS7A SMC3 TBC1D23 OSBP CAP1 TRIM44 EIF3I PHGDH RSF1 PSMD4 DDX3X PSMD10 RRM1 NIBAN1 AHCY MATR3 PYCR3 RAD18 STEAP4 DNPH1 EEF2K GNAQ PIP5K1A YWHAZ UBE2L3 PRKDC ABHD3 AHCTF1 MKLN1 HMGB2 APLP2 APOBEC3C PSMF1 SERF1A TMCO1 RLIM EML4 SMARCC2 PSMB6 POLE3 DCAF8 GEMIN5 UBTD1 RP2 RPL14 SP100 TOM1L2 TBL1X LRRC8A S100A10 ADAM17 CHIC1 ITCH RRBP1 SERPINB1 EIF3B CCDC6 CUL3 HAT1 ZZEF1 SNRPA NASP SMARCA5 STAT2 SLC16A7 VAPA CYB5R1 SRSF4 ASNS TCF25 VCPIP1 PRMT1 CDYL2 SLC9A1 HINT1 ATXN3 KIDINS220 SLC43A2 PCMTD2 SRP14 ABRAXAS2 TRIP12 DUSP1 CCDC50 TUBA4A SLC12A2 ATP2B1 SSBP1 MINDY2 ZDHHC20 TXNL1 PCDH7 MED14 SLC38A5 TRIM32 HMGN4 SLC22A5 TSLIG3A FBXO2 ARL15 RABEP2 MARK2 PSMD3 CNNM3 REEP5 NHERF1 PWP1 SERINC1 MSN FLOT1 STT3A NFIC VASP SERPINB5 EIF2B3 CMSS1 HIVEP1 KHSRP BRCC3 RAB1A LAPTM4A CKB EPHA2 PPIA FURIN CNBP PGRMC2 RPS3 STX6 RPL23 RFC1 RNMT MIF KDSR NPM1 H2BC17 ACTR10 SLC27A2 GAPVD1 STT3B RAB21 SH3GL1 RRAS IER3IP1 NDFIP2 UBE2I USP48 YAP1 SART1 RMDN3 OTULIN NSUN2 ZBED11 REEP3 DNAJB1 LDHB BAG6 CHMP4B SLC16A3 CELF1 CA9 SCARB1 PMS2 RAB3GAP2 RAP2A SMS SLC38A9 EIF3E TIPRL TRIM29 COPG1 RPS2 RANBP9 CAND1 DNAJC5 EPS15 DNAJB2 MYL12A ITGB5 STUB1 RIOX2 RECQL PAGE1 SRP9 ACYP1 PRDX2 TNPO2 PNP POLR3A TPR PNPLA6 ANAPC7 ACTN4 PLIN3 SLC1A3 POLR3F CBS HNRNPH1 SAE1 PPP1CA LEO1 CYFIP1 BTF3L4 ANKRD13A ABCG1 SOD1 RAB18 TM7SF3 USP42 PAK2 RPN2 PTPN11 CCAR1 HTATSF1 SKIC8 CARHSP1 RAB13 USP34 RHEB RICTOR SEC22B ATP7A GNG5 EEFSEC CALM1 NUP93 MIEF2 CPSF6 DSP GGA1 SEC23B MINDY1 EPS8 SDCBP CPSF2 HMG20B GOSR1 HAUS6 FRAS1 SP3 PA2G4 DDB1 SUPT16H CUTA CISD1 CTPS1 NDUFA12 GOLGA7 NR1D1 SET ACBD5 L1CAM PFDN2 HSPA4 NEDD8 PPP4R2 CTNNA1 MORC3 PPP2CA REPIN1 RPL18A ATP6V0A4 BNIP3 ARL6IP5 ADAM10 ATP2A2 NME1-NME2 MFSD1 CDC37 MAP4K4 TRAF3 SAR1B TRIM27 RHOF AP2B1 INPP5B LRP1 CLASP1 DIS3 PPFIBP1 SMARCC1 TUBA1B RPL5 HRH1 MCM5 TOPORS BUB3 DCAF6 GDPD3 NUFIP2 PSAP ANP32B LMNB1 PTMS PSMD8 SKP1 INTS11 PAICS NRAS TUBG2 PEBP1 INTS9 RBCK1 HIF1A SEC31A CAPRIN1 PTPN23 CCT7 BLVRA RPS8 BSG TARS1 RNF111 IFITM2 CSF2RA DCAF7 CTXN1 ANTXR2 MUC1 IRF2BP2 NUP50 TALDO1 APOL2 GINM1 PFKM SPRTN JAK1 ITGA3 POLR2F ATF7IP RBM25 CCDC71L PABPC1 G3BP2 ARL6IP1 MAGEA6 MED4 PLEKHA1 CHMP1B SLC16A1 TIMM10 SRRM2 ESYT1 ITGA5 ALDOC IPO5 EEF1G RNF5 HSD17B12 SPAG5 PEX19 FSCN1 VAMP7 TSPAN10 MAP7D1 LBR SH3GLB2 RPL10A XPR1 HIVEP2 RPS20 KARS1 EPCAM ATP1A1 F3 TMBIM6 SLC1A5 RBM4 RIOK3 IGF1R S100A4 STOM TMEM106B MOV10 PFDN6 TKT YIPF3 PGM1 OGFR SLC20A1 HSPD1 ATP1B1 RLF ASXL1 ROR2 FLNA SIRT1 MAGEA3 RPIA CTNND1 ZMPSTE24 BAZ1B CAPN15 ABCA5 DPF2 IGF2BP3 DAZAP2 PPP2R2A VDAC3 SLC19A2 PRKAA1 SRGAP1 RPL26 CD46 KIF23 CCT4 MTOR PAF1 MTPN SLC6A8 SCAF8 TMEM201 STX12 SLC9A6 AKR1C3 SURF4 KITLG RUVBL1 HDLBP RPL7 UAP1 PSMA6 STX4 RNF185 RAB8B ADAT1 CLDN1 GPX8 SGK1 ALG8 NUP160 CUL1 METTL26 PMVK SLC5A3 ANLN OGA SMU1 DMD RELCH DNMT1 HSPB1 FLNB GNB1 INF2 WDR75 PTGES3 NAA50 BAG5 SLC46A1 CANX FXR2 PSMD6 HECTD1 ATP2C1 CHAF1A MAGEB2 NMNAT1 RFC3 PHIP SLC25A5 PGAM1 CORO1C USP36 MUC13 LGALS8 SNRPC HMOX2 RER1 YIPF4 SERBP1 DRG1 MCM7 EEF2 PABPN1 KMT5A LYPLA1 HPRT1 APPL1 UIMC1 SNCG HLTF LRRC8D ALCAM IL20RB AP2S1 SLC18B1 TRIM28 POLR2H ZDHHC2 STRAP PCID2 SACK1A RHOT1 BZW1 LMF2 UBAP1 NVL AP1G1 ADCY3 CD44 NRSN2 DARS1 PANX1 POLD4 CUEDC2 MTR SLC39A7 FAF2 PRKAG1 MRFAP1L1 ABCA3 UBA3 G2E3 RBMX RPL37 QPRT EPS15L1 DCUN1D1 YWHAH UBE2F SLC38A2 KCNK1 CDK5RAP3 HNRNPU FKBP1A NELFB EGLN3 ABCG2 FH PTGES2 ATP6V1A UBA52 TP53BP1 TMEM87A TYMS CERS2 BAG1 SREBF2 LARS1 RNASEH2A SSR4 PFN1 SIDT2 DNAJB12 ADRM1 NCR3LG1 BET1 CD9 PLEC PSMA5 TMEM127 NUP58 SLC44A1 EIF3A MAT2B MARVELD2 HNRNPF UBXN7 NADSYN1 CLCC1 LDHA ZC3HAV1 H1-4 H1-0 SRSF1 ASS1 MTREX NRDC CLPTM1L HSPA6 SLC39A6 TPP2 FAF1 ANKFY1 ATAD1 ILF3 ARCN1 TNFRSF10D DNAJC21 TES EMC8 SLC12A4 RNF126 SLC39A10 ITGA2 PLRG1 HNRNPL RTCB ALKBH5 PRKCD IL13RA1 MCAM ASXL2 CNNM2 SF3B1 LASP1 TAOK3 LMBRD2 AUP1 AKR1B1 DNAJB4 PTP4A2 HAX1 RPS17 UBXN8 NAA10 NUDT21 DLG1 EFTUD2 YWHAE EID1 EXOSC3 NEDD4L PRC1 AFF4 LNPK TSNAX ABCC10 PRKACB SPSB3 SEC61A2 SYT12 GNAS BET1L NACA DHODH TRIM24 FEN1 RBBP7 ZNF451 NAA15 GRIPAP1 H2AX RACGAP1 UBE2R2 LMAN1 CNP SMC2 ARRB2 MCM6 ORC5 FADS1 CDIP1 GBF1 CAPZB CPNE1 WDR74 PEG10 U2AF2 SRSF6 ABCE1 PACSIN3 NGLY1 SNAP23 CDS2 USP28 PTPN1 UBR4 RRAS2 RPN1 DDIT4 QRICH1 UBL7 VCP PAN2 TMUB1 CCT6A RAN EHD4 NUP85 KDM5B DNAJC13 USP13 VANGL1 ELFN2 CUL9 TUFM OTULINL PCM1 NUCLEOLIN MYO1E ANAPC1 S100A13 NEK9 RNF168 FXR1 PFKL SLC7A5 SGTA EEF1D VKORC1 TMC7 FOSL2 RNH1 RPL7A RPA2 PSMC3 GIPC1 H2BC12L C5orf15 RNF44 MAP2K1 SLC43A3 SNRPA1 GNA11 PYGL PI4K2A PNPLA2 NCAPH TNK1 ARF4 ZMYM3 EIF3M EZH2 STXBP2 ACSL3 PRPF38A H1-5 DDX1 PIEZO1 DTX3L YARS1 ILK HSD17B4 PDLIM7 CLIC1 RTRAF LMNA PCBP1 DAGLB CDC42EP1 SMARCE1 NLGN2 CNN2 SORD LANCL1 RAB27B SLC4A7 F2R SCAF1 ABCC5 CCT3 KCTD20 PPID USP37 SF3B5 MTRR NOC2L NONO RNF145 PLLP PDCD6IP ZDHHC5 SYTL4 ATP11A ACTN1 RNF24 UBXN1 SLC26A11 RPS13 ATP6V1G1 TARDBP NCBP2 GNAI2 PLK1 MGRN1 ELOVL1 ACSL4 CYB561 SSB SLC25A11 SERPINB6 ILF2 PDE12 UBE2A MCM3 DDX60L TMEM214 EMD SEC11A SCAF11 SLC9A7 EIF5A EIF5B SMC1A PIP5K1C WDR45B SF3B6 ARF1 RPS15A RPL29 PSMD9 MYO19 SNX27 DAXX H2AZ2 COPS3 APOBEC3A TMEM184B RPL22 ABHD17C ARPC3 PADI3 TBC1D17 PKM ADAM15 KHNYN IDE AP2A2 USP14 SCAND1 CKAP4 AVEN THRAP3 EMB GPI SAAL1 ATP6V0D1 PAPSS2 GNL2 LSS XPO5 FARSB PHPT1 TMEM184A MRPL50 ETF1 ITM2C OAS1 TMEM209 AAR2 ARIH1 DPAGT1 UBE2K WASHC4 RBBP4 XRCC6 S100P OTUD7B MED20 IFNGR1 LUC7L3 NIP7 CDA COBLL1 ROCK1 TMEM192 RPS24 SLC12A7 EBNA1BP2 DSTN SLC7A2 RPA3 BCAM FIS1 STAM AP1M1 LXN POLR2B UBA6 TUBB6 SPTAN1 XPOT NUP98 S100A11 AIMP2 EHD1 PLXNB3 PGD CRIPT EPB41L2 MACROH2A2 DNAJA1 DYNLL1 TAOK1 LITAF UBR3 UBE2G2 RPS16 ZDHHC18 PTBP1 CCT2 ARPC5 SLC43A1 RPS27 PRPF8 HPCAL1 OSMR RPL8 SQLE KCTD5 TMX2 NBAS TRA2B DDX21 RDX VIM ABRAXAS1 ANO10 PALM GPKOW MAP7D3 PRIM2 PHF6 ARL8A SRSF11 ZPR1 METTL1 NXF1 RPL4 FTSJ1 HEBP1 PGAM5 GK5 FBXO22 RHOT2 RACK1 NOP58 ERGIC2 SNU13 ZYX EWSR1 RANGAP1 RFC4 VCL KIF11 VAMP8 VAV2 SMN2 UCK2 BMPR1A CDK4 GNPDA1 PSMB3 PRPS1 TPD52L2 ZFR SH3BGRL3 NOP56 PIGO DHX15 EED MMGT1 HM13 OGT CFDP1 RTN4 SNX5 TXNIP SYMPK TERF2IP NDC1 COPA MALT1 PCLAF CDK9 SLC12A8 SLC9B2 NIPBL CYP1A1 PSMA3 ACTR3 NSF CLIC4 PSMD2 MYC CLEC16A APEX1 NIT2 ARL13B WIZ WWP1 SRSF3 STX5 SON CAD SSRP1 ATP6V0A2 AFG2B ZFYVE28 MID1IP1 SLC35C1 RAE1 CEMIP2 PRPF6 NXF3 ALDH9A1 SLC38A12 GGCX YWHAQ XIAP PTMA EPPK1 GSTM3 LAMTOR5 HNRNPA3 CD99 HLA-A PSMB4 RPS14 KIF2C ABCA7 PFN2 NTPCR OTUB1 DUSP9 RSPRY1 SLC23A2 CRIM1 UBAP2L KYNU UBR7 CCDC191 YES1 FAM120A HNRNPK GMPPA LAMTOR1 USP24 HNRNPH2 SMYD3 EIF1AX KIF21A NUP153 CELSR1 COPS6 CLP1 ABCC1 GABARAP JUNB PRPF19 RPS6KA3 SMC4 LMBRD1 VPS45 OTUD1 PLPP3 TRMT112 DTYMK CCT8 ATXN10 CAVIN3 KCTD10 RNF122 SPTBN1 SLC7A1 EIF4G1 DTX2 RPS21 CEP170 TOM1 C3orf38 SPECC1 USP7 DDX39A ADCY9 MLKL VPS52 NUDT22 NUP107 VARS1 PSMA7 CHEK1 EHD2 HNRNPD MBNL3 APRT RANBP1 NPR1 RPL10 HNRNPH3 PDCD4 UTP4 TTLL12 CCT5 LRR1 VSIR SARNP SLC4A2 PLAA INTS13 HNRNPA0 RTL8B MAPK6 DDX17 ZFPL1 PSMG3 RALA ADGRE2 MVD CPT1A CRIP1 EIF3C TMEM45A SLCO4A1 SUN2 PKP2 TCEAL4 DYNLT3 NAA38 TNK2 FTO CDC34 MBNL2 ANP32E CLDN3 SLC16A6 HSP90AA1 SLC6A6 CDC50A PARP10 CPNE3 PRIM1 RPL30 ZXDC PSMB2 UHRF1 SAP18 UBE2M RAB11B MKS1 CNOT8 XPC ORC1 BOD1L1 CDC23 MORF4L1 ATXN2L MORF4L2 RPL28 AIFM1 CTR9 HMGB1 DCPS HIP1 ASCC3 MAGEA1 POLR2E ANKRD54 PNN TMX1 RPL9 PARP1 BIRC3 ABCD1 TPM4 TAGLN2 RAB14 DYNC1I2 DCAF5 GORASP2 CEBPD PPL SEC62 SLC20A2 ELOC LAS1L DENND4C TMEM165 PPP2R1A FAAH2 AZIN1 PFKFB2 KIFBP F11R RCCD1 RPA1 FLYWCH2 OSBPL10 CBR1 VAMP5 CDC123 TSR1 MCM2 NUF2 FBXO3 AKAP13 MAP2K6 TEX10 PRAF2 FHL3 SF3B2 RPS9 PARK7 TCERG1 CHP1 CDC42 PDIA3 GNG11 MCM4 HNRNPDL DPCD IDH1 COTL1 FKBP4 ARL8B KLHL11 DPY30 LAGE3 ELMO2 COPE TOLLIP NUP37 UBL4A SUPT5H CENPQ ZRANB2 TTC14 SCO1 TFAP2A RSL1D1 CDKAL1 CD320 TJP2 H1-2 SLC3A2 MAGEA12 IL32 GTF3C1 RHOD TUBA1C MAT2A HMGN1 LDLRAP1 DBN1 PPP2R3A NXT1 LRRC57 HNRNPUL1 COASY SNRNP200 PSMG2 DNAJC8 HNRNPA1 PLSCR1 RAP2B BRAP HGS MET PSMA1 PODXL2 PDAP1 MYCBP SUMO1 PSME3 CPSF3 ITPRID2 RHOG MMP15 BID SYNGR2 POLA2 TRAPPC2L UBB RNF4 YWHAG MRE11 KIFC1 RAB23 DNAJC7 RPL35 G3BP1 ADI1 LIMCH1 SIK1 SQSTM1 NUDT16L1 IREB2 H3C1 FASN HPCA UNC45A EIF3H TMEM134 TRAPPC3 TESC DDX39B HSDL1 CAV1 BCCIP UBE2V2 FBXL6 MKI67 SNF8 TNKS2 CLINT1 SRP72 UCHL5 TOP2B MARK3 LLGL1 DNAJB6 PTP4A1 YY1 UQCRH RNF113B TRIM34 SUZ12 JUP CORO1B COPS2 KCTD3 NUB1 UBE2V1 PPA1 IQGAP1 LDAF1 SUGT1 ARMCX3 WRNIP1 BCAP31 KPNA6 FLOT2 GNA13 IL18 TRIM25 PSIP1 SRP54 RNF31 H2AJ HSD17B7 COPZ1 FRYL ORAI3 ERCC6 RPL18 WDR44 MAEA BUD23 SMYD2 EMG1 PAM EPB41L4A CHD4 AHNAK POLD2 ARL2 CFL1 UBA1 ANKRD46 NAPEPLD GNL1 CSRP1 PHB1 USP22 CHMP2A RAB35 TOP2A LRRC58 TCAF1 NEMP1 HERC4 GJB3 SNAPC3 MRPS6 RAD21 RAB2A MIB1 GLYR1 CENPN SLC45A4 SLC6A12 PNMA1 ETNK1 MTAP UTP6 HNRNPR CENPL TOR1AIP1 GART TBC1D10A HEG1 CBX5 DHX40 HSPA4L PMAIP1 ITPR3 RNF149 PEX14 NPC1 GMPS CASK KHDRBS1 TOM1L1 MVP CPD SUV39H1 CTCF RNF167 RAD23B NUDC SMAD4 RPS3A USP3 H2AC20 ARHGAP29 RHOA ABCF2 KPNB1 SLC5A6 SLF1 CFL2 CD83 PPP1CC SUMO2 KMT2A MLH1 GPS1 RUVBL2 CHAF1B RABGEF1 USP9X GNAI1 RTL8A RAP1B RNF220 LLGL2 UBAC1 GYS1 SNTB2 LRBA PRDX1 DKC1 AGO2 LRRFIP1 STEAP3 PLXNB2 SNAP29 BNIP1 PSAT1 SH3GLB1 ALYREF UPF1 TOP1 TRA2A HARS1 CIC MTHFD1 PDE3A ZC3H14 YOD1 EPN1 HILPDA TMEM185B DFFA FMR1 GMNN SLC12A3 NBR1 RPL15 CUL4A DNAJC9 SLC16A5 RIN1 CIB1 SMAGP PREB MTA2 SPHK1 CDK2 MYBBP1A CSE1L RNF19A HDAC2 WARS1 PICALM USP5 TLE3 TBL1XR1 TTYH3 S100A14 PABPC4 PCGF6 SNRPD3 PSMC4 URGCP ANXA7 HNRNPC CDK1 TASOR MPZL1 ARL4D RXRB RCC2 SNX8 TNPO1 FANCD2 NSDHL UBASH3B ANXA11 RAB11FIP5 TSC22D1 ACTB WDR43 NUDT5 RPS25 GSDME CSPG5 ABCC2 XRCC1 SEPHS1 ARF6 PODXL CMPK1 PFKFB3 CSTF2 PPP4C SUB1 EML3 TPI1 KPNA2 APP RPLP0 ARIH2 SCD SHCBP1 CTTN SIVA1 PAAF1 CKS2 LGALS1 POLR2A DHX9 GDI2 ABHD12 BTAF1 USP10 APOL1 GSPT1 NPTN S100A16 VAT1 ABCD3 ABCB6 MGST1 EIF4A3 PPP3R1 SBDS PITPNB PDCD5 EPHB4 MASTL PPAT RREB1 HNRNPA2B1 ARAF DIAPH1 ANXA1 TRIM38 PUM1 HMG20A COPS5 NDFIP1 ATP9A STK25 TMOD3 TDP2 GTF3C4 PSMD13 USP11 PALS1 NUCKS1 SNRPN TOMM70 GCC2 SNX4 HSBP1 CUL5 MYL6 POLR1A TLN1 LSM2 SNRNP70 CALR PLPP2 PRPS2 EGFR EFR3B WBP11 COPB2 RIF1 HERC1 ZFYVE16 FDPS GTF2B FLVCR1 FUNDC1 UBXN2A HSPA9 ERRFI1 CMIP GABPA NUTF2 RPL13A RO60 ZNF207 CYB5R3 PLCB3 COPS4 CDC73 ACIN1 NUMB UTRN HDAC1 UBE4B DAG1 C2CD5 LMNB2 STAM2 CEBPB SRPRB MCL1 HACL2 SMCHD1 MTURN NPLOC4 YBX1 GPRC5A NDUFA8 PDXDC1 RPS15 SNW1 ATP6V1F CLTB CMAS MFN2 YWHAB ACY1 BACC1 NTMT1 RASA3 HSP90B1 SLC16A13 TREX1 MIOS IRF2BP1 PDS5B GFUS CDC20 ATP2B4 EIF2S3 EPRS1 BASP1 PFDN1 VTI1A PSMB5 SEMA4B S100A6 IPO7 ATRX BCDIN3D ELOA NAE1 SPRY4 SLC39A3 ELOB XRN2 MSMO1 NNMT SLC9A8 SFN MYSM1 AIFM2 TRIR HSPBP1 CHRNA5 SLC39A14 CPS1 BAIAP2 OTUD5 FAM111A COG4 INTS7 MIS18A ILRUN TMPRSS3 POLR1D FUS CCDC22 DPM1 FAM171A2 KCTD9 YKT6 TUBB4B IGF2BP1 FAS FAM111B POLR2L XRCC5 THUMPD1 RTL8C ITPRIP CLPTM1 TPD52 EEF1A1 RPSA RGS2 TOMM40 RPUSD1 SND1 NR3C1 HSPA1A TUBB SAMHD1 ITPA SHPK UGP2 BIN1 CYBA SLC38A1 DBI RPS4X LDLR DERA PRDX6 CYP51A1 RPLP2 PSMB1 GAPDH SMG1 SAT1 MPHOSPH8 HECTD3 SLC2A5 BLVRB CAPG KTN1 ABHD2 TXNRD1 SMPD4 UBL5 ACBD3 DUSP14 BAZ1A STMN1 PTPRF KIAA0319L CFAP44 PBK ZBTB7B HCCS PSMC1 RBX1 CBLB CDIPT ARPC1A PIGS CEP55 WDR48 DENND5B CCND1 KLF13 EFHD2 MAFK STAT3 DSG2 TC2N MPZL2 XPO1 EIF1 MSH2 TBC1D2 CDKN1A ABCC4 CCNK SRRT ALOXE3 ZNRD2 HNRNPAB MISP MIB2 TXNDC17 GDA SLC7A11 TBC1D15 PELO PFKP CPNE8 ALDH3B1 SCAMP1 LARP1 RAB10 FAM50A C1orf21 OCRL TOMM5 ERCC5 ALDH3A2 ZDHHC3 NANS CD81 C9orf72 RAB7A SPTLC1 DHRS3 TCP1 ISG15 RHBDD3 PSMD1 DOCK11 TOMM20 REEP6 PGRMC1 PTRH2 SLC38A3 TBCA TNPO3 STIP1 UBE2O ARL4A UBE3A VPS13A PSMB10 ALPP RPL12 SPART ITGB4 ARHGAP1 PLEKHH3 CD47 ERH PEF1 ARPC2 CXADR BIRC6 MPP7 UBA2 JOSD1 UFD1 NME1 EIF3D RORC ANO6 PLS3 ADNP PPIB VDAC1 MCMBP KPNA4 CD276 HLA-E UBR1 PSMD7 CXCR4 PPIL1 MDFIC VEGFA MACROH2A1 ANXA5 SF3B3 PRP4K GRB2 BLMH ATP6V0A1 HMGN2 BTBD10 THEM6 PBRM1 POLA1 PSMC6 SNX6 PRKAR1B SHARPIN TAP1 ARFGAP1 TRAFD1 RDH11 MSI2 RRM2 GNB2 PCDH1 ACTR2

Column: 41467_2018_7185_MOESM9_ESM.xlsx-a-Overlap_among_interactome_ubiquitinome_and_proteome_dataset
Caption: Using this criterion, we identified 42 potential substrates of USP14 (Fig. 4b, Supplementary Data **6**)  Dataset 6
Genes (44): PSMC4 HAT1 CIB1 FASN UBA1 EEF1A2 HMGN2 PSMB1 PALS1 DHRS3 FLOT2 MYH9 SNAP23 TMOD3 MTHFD1 USP14 ACTB H1-4 TOP1 ABCC4 F11R EFHD2 TPM4 H1-2 PSMD2 RPL11 TMPO DDB1 PSMC3 RBM14 PSMC2 ACSL4 FLNB IQGAP1 PSMD7 MYO1B LRRC57 CDK1 UBB RPL6 ATP7A PSMC1 RPL4 PSMC6

Column: 41467_2018_7185_MOESM9_ESM.xlsx-b-b_List_of_ubiquitination_level_upregulated_and_proteome_level_unchanged_USP14_interacting_proteins
Caption: Using this criterion, we identified 42 potential substrates of USP14 (Fig. 4b, Supplementary Data **6**)  Dataset 6
Genes (225): MAGEB2 SBDS NR3C1 AHNAK MTHFD1 RRM1 CHEK1 CPSF2 CYFIP1 TCAF1 FANCD2 SLC35B2 PSMD7 MCM3 PSMC6 TPI1 PML UTP6 TM9SF3 EXOC4 NUB1 PTBP3 SLC9A6 KIF23 STEAP4 ZNF207 HAT1 AKAP13 CSPG4 RPIA ITGB4 RPL19 PGK1 PSMC3 VAMP8 CUL5 CDC42EP1 CHMP4B LTA4H ATP2B4 ALDOC TRIM28 PAICS PPP4C NUMB CCDC50 RPL30 CARHSP1 EZH2 TPP2 LIMCH1 KCTD9 CLTC SLC12A4 YWHAH RPL11 H1-2 MCM7 CDC42EP4 HM13 PSMC4 TMOD3 CNN2 ANXA2 RFC1 AVEN MID1IP1 HSD17B4 GEMIN6 KCNN4 CUL1 CDK1 SMC3 ERGIC2 TMED9 ITGB5 COBLL1 TOP2A TMEM165 TCEAL4 UBE2M FANCI RPL6 RPL7 ATP2C1 MORF4L1 TMPO RPL4 UBE2L3 PTP4A2 FLOT2 RBM14 CDC73 PPM1G MCM6 HARS1 SLC7A11 RPS15 GLYR1 CISD1 CAND1 GYS1 PRDX1 SLC2A1 PSMD2 FLOT1 IQGAP1 RAC1 EIF4G1 PSMB1 MCM5 BTN2A1 MSI2 AP1M1 LASP1 EFHD2 KIAA0319L SNAP23 CD151 UBAP2L CMIP BAZ1A SRP9 ZNF451 MDFIC UGP2 CLIC4 PLEC NPLOC4 RPL9 EGFR SRI RDX GNA13 TUFM PPP2R2A SMAD4 PI4K2A RPL10A PSMC2 MYO1B IKBKG NOP56 MYH9 SEC22B CASK EPRS1 UBFD1 GGCX CHMP1B KRT18 PHIP NUMA1 TNPO1 RAD18 TMEM209 TASOR MATR3 OCRL ENO1 UCK2 ATP1B3 PSMC1 PTGES2 GNG5 MCM2 SLC12A2 FLNB HLA-A SLC3A2 SSBP1 NADSYN1 XRCC5 DAGLB SLC30A1 XPO1 ANO6 UBA1 PRDX6 HSP90AA1 HSP90B1 ARF6 DMD PALS1 C5orf15 SLC20A1 H3-3B PSAP FAM111B H1-5 AARS1 SIK1 MYO1C MSN PHGDH UBXN7 SMARCE1 YBX3 ANKFY1 PTBP1 SH3BP5L PKP2 PPIA CDK2 MKI67 DNAJC8 RBX1 TBCB DDB1 PPIL4 PKM SRP14 DUT ABCC1 WRNIP1 PRMT1 UIMC1 GART SCAMP3 PLEKHA1 HDGF BET1 ABCB6 TPM4 LAMTOR1

Column: 41467_2018_7185_MOESM4_ESM.xlsx-a_downregulated_proteins-a_List_of_significantly_down-regulated_proteins
Caption: To system-wide identify the degradation substrates of USP**1**  Dataset 1
Genes (107): CNP PRSS56 UBR1 IFI30 EPN2 GNAS USP14 KIF13B NEU1 OTUD7B SCD TP53I3 GNG10 STXBP1 DHRS3 GMDS C15orf40 CDC50A LYPLA1 PPAT APAF1 CEP97 DGKA ELMO2 DCPH1 UBB ADAM15 PTGS1 TNFRSF10B FGF2 CA5B FLYWCH2 SLC75A1 MPST ACSL4 SLC4A2 ARHGAP45 PBXIP1 ABCC4 PKN1 GPT2 VLDLR CDCP1 CTDSPL2 FASN OTUD4 BCAT2 ABHD6 MPP1 SELENBP1 FUCA1 TARBP2 ZCCHC17 PTDSS2 F11R RREB1 FHL1 HOMER3 ARHGEF10 REEP6 BCAM LTN1 TESC DDAH2 PEG10 BACH1 SLC44A2 PDLIM5 ARK2N CIB1 BPHL GAMT PAFAH1B3 NFIC MVP CCDC134 COL4A1 NDRG2 PLD3 BAK1 CREBBP RNF126 MARCKSL1 CKB COL17A1 ACACA PCBD1 WIPF2 ORMDL3 LSS FAM234A FUCA2 GCHFR SSH3 SIRT2 ADISSP ATP7A COX11 RTL8C DST EIF4G3 LRRC57 THEM4 C1orf116 EEF1A2 PIKFYVE FBN2

Column: 41467_2018_7185_MOESM4_ESM.xlsx-b_upregulated_proteins-b_List_of_significantly_up-regulated_proteins
Caption: To system-wide identify the degradation substrates of USP**1**  Dataset 1
Genes (50): RPL22L1 TXNRD1 GCLM HSD17B10 F3 UGDH LGALS9C ALDH1B1 GSTM3 EIF2AK1 FSCN1 FTO UPP1 DYNLRB1 CAVIN3 SLC7A1 SLC25A32 PTGES DYNLL2 SLC6A9 PRNP TMEM167A CAVIN1 PIR SLC16A3 CAV2 AKR1B1 SERPINB5 ITGA1 TMED4 MT-CO1 SPINK6 PODXL RARS2 AKR1C1 SEC24D BRAP GPX8 ABCC2 MED6 HSPB8 PDLIM1 SLC27A2 ZC3HAV1L GCC1 DPH5 HIP1R FRMD3 PGM3 PTS

Column: 41467_2018_7185_MOESM8_ESM.xlsx-5-Unnamed_2
Caption: potential substrates of USP14. Finally, we obtained 333 USP14 potential interacting proteins (Supplementary Data **5**)  Dataset 5
Genes (330): RAN RPS18 LMNB2 ARCN1 FLNC TRMT10C RRP1B NAP1L1 RPLP1 GNB1 TOLLIP HNRNPD PSMC6 G3BP2 ACTC1 DHX9 RPL27A FARSA NUCKS1 IGF2BP3 EXOSC10 ATP5MG DSP DEK CMBL LARS1 CDK1 GNB4 PSMD2 LYN SNRNP40 MCAT HDLBP RBM3 ITPA TAF15 RBMXL2 U2AF2 PSMD3 IMPDH2 TUBB2A GRWD1 DIMT1 EEF1A2 PSMC1 DHX15 UTP14A SPECC1L MPRIP PSMB4 ELAVL1 H2AZ1 ADRM1 DDX17 ARPC3 ARPC2 PSMC4 CFL1 CAPRIN1 TMEM33 LIMA1 FLNB PSMD13 TUBB4B MACROH2A1 RPL17 PSMD12 EPB41L2 PSMC5 PSMB3 ACTR3 HNRNPA3 ATAD3A RRBP1 PSMD5 DSG2 RPL6 PALS1 EIF3M TUBB2B PSMD1 HMGB2 KPNA2 CHP1 HNRNPA0 ATP5MK CNOT1 RPL4 SPTBN1 HSPA14 DDX6 RPS14 GNA11 SUPT16H PSMD14 U2SURP TWF1 PSMA4 NISCH HMGN4 RPL36 PSMC3 RBM14 HNRNPU SSRP1 PPP1CA PA2G4 CORO1A DNAJA1 PSMD7 HDGFL2 ARPC4 PRPS2 DDB1 EIF2S2 FXR1 YBX3 H4C1 BANF1 GRHPR SPTAN1 RALA PSMD6 PRKDC RAI14 SPTBN2 PELO NACA ARPC1A GTF2I MAP4 GNG12 RPL11 POTEI MRPS28 PSIP1 RGPD4 HAT1 EIF3F NMT1 PSMC2 PAAF1 RPL13A MTDH TMOD3 HACD3 PSMA7 USP15 GAPDH RPL5 CDC123 ZC3HAV1 EIF3C PATJ RPS23 HPRT1 EIF5B SYNCRIP RALY G3BP1 HMGN2 RPS20 RARS1 TFAM OBSCN RAB10 DNAJC9 TXNL1 XRCC6 ILF3 TMOD1 IGF2BP1 ACTN4 HSPH1 PSMA5 PSMD10 CCT8 TBL3 AIMP1 GMPS H1-4 NOL10 TOP1 PSMB6 SLC25A11 ACTB MYH14 RPS3 SRSF3 LDHA H2AX EFTUD2 SF3A3 ACTG1 RRP15 LMNA NUP160 MRE11 YTHDF2 CCT2 AIMP2 DNAJA3 UHRF1 NARS1 ACTBL2 CAPZB TUBAL3 WDR82 VRK1 MYO18A SVIL HNRNPH1 CAPZA1 RPLP2 ARPC1B CBX5 CAPZA2 HNRNPM MTHFD1 CCT4 RPL35 NME1 VDAC3 UBA1 RPS10 CBX3 CNOT12 DOCK7 IQGAP1 DARS1 ACTN1 MYH9 UBB CCT5 RPS25 PDHB GFM1 SMCHD1 MYO1B EEF1D PFDN2 SH3BGRL2 MTCH2 PSMD11 DDX39A SRSF7 RPL18 CFL2 ADSL DNAJC7 PSMB2 ARL8B DYNC1H1 LRCH2 EIF2S1 PSMA1 GNL2 SRRM1 USP14 FLOT2 SNAP23 CGN DDX5 RADX TRIP13 TPM4 RPS24 SRSF4 IDH2 HSD17B12 GNL3 SRP72 IARS1 WDR1 H1-3 DDX21 RPL24 TMPO EFHD2 COPA RPS4X RPL12 LUC7L2 LRRFIP1 MYO6 HNRNPR PSMA6 TOM1 CCDC86 FASN PARP1 IRS4 BSG PPP1CC FMR1 FLNA HCK RPS9 MAP1B EFHD1 H2BC17 PRPF8 SFPQ PSMD8 PLS3 PSMB5 RPL34 RPL22 PHF14 SNRNP200 PPP1R9B PSMD4 H1-2 LDHB AURKB PSMB7 PSMA2 MYO5A CCDC92 CCDC124 TUBB3 PSMA3 ZMYM3 CORO1B HP1BP3 NPEPPS PSMB1 DDX3X HK1 COPB2
